Gene lists read by software from the paper's tables and supplementary files (Rummagene). Names were converted to human gene symbols, whatever the organism studied; row order is not kept.

Genes (10): RET TP53 ROS1 MAP2K1 BRAF KRAS MET ERBB2 EGFR ALK
Column: 40001_2023_Article_1462.nxml--Top_10_genes
Caption: A total of 47**3**  Top 10 genes positive for mutation of risk groupsEGFRTP53ROS1ERBB2KRASALKMETRETBRAFMAP2K1

Paper: PMC10625210
